Gene lists read by software from the paper's tables and supplementary files (Rummagene). Names were converted to human gene symbols, whatever the organism studied; row order is not kept.

Genes (32): ACKR1 AIF1 BAG6 CD151 CD300H CD37 CKLF CLIP2 CPSF1 CTSW CTXN2 GATAD2A GIT1 HLA-B HLA-DPB1 HLA-DRB1 HLA-DRB5 HMGA1 LIMK1 LYZ MAN2C1 MUC2 MUC5AC MUC5B NPRL3 PADI2 POM121 SIDT2 SP2 STAB1 TAGLN TTC38
Column: fgene-15-1345541.nxml-TABLE_3-mRNA

Genes (1208): ABCA13 ABCA2 ABCA7 ABCC1 ABCC10 ABCC3 ABCG1 ABHD17A ABI3 ABLIM3 ABR ABTB1 ACKR1 ACO2 ACSM2A ACSM2B ACTB ACTN1 ACTN2 ACTN4 ADAM8 ADAMTSL4 ADARB1 ADCY7 ADD1 ADGRE5 ADGRG1 ADGRG3 ADGRG5 ADIPOR1 AFF3 AGO2 AHSP AIF1 AIM2 AKAP12 AKAP6 AKNA AKT2 ALAS2 ALDH1A1 ALDOA ALPL ANK1 ANK2 ANKHD1-EIF4EBP3 ANKRD11 ANKRD17 ANKRD33B ANKRD52 ANXA1 ANXA3 AP1B1 AP1S2 AP2A1 AP3B2 AP5B1 AP5Z1 APBA2 APOBEC3C APOBR ARAF ARAP1 ARAP3 ARF1 ARF3 ARFGAP1 ARHGAP1 ARHGAP17 ARHGAP27 ARHGAP4 ARHGAP45 ARHGDIA ARHGEF1 ARHGEF12 ARHGEF18 ARHGEF37 ARID1A ARID5B ARRDC3 ARSA ASCC2 ASDURF ASPM ASXL1 ATF7 ATG16L2 ATG2A ATG9A ATOSB ATP10A ATP13A1 ATP13A2 ATP2A3 ATP2B4 ATP5F1D ATP5ME ATP5MJ ATP5MK ATP5PB ATP6V0B ATP6V0C ATXN2L AXIN1 B2M B4GALT3 BACH2 BAG6 BAZ1A BAZ2A BCL2A1 BCL2L1 BCL9L BCOR BCORL1 BCR BEND2 BET1L BLVRB BOLA2 BPGM BRD4 BSG BTBD2 BTG2 C1orf198 CA1 CABIN1 CACNA1A CACNG2 CAD CALHM2 CALM2 CAMP CAMTA2 CAPN1 CAPN15 CAPN5 CAPZA2 CARD11 CARD16 CARM1 CARMIL2 CASP4 CASP5 CAVIN2 CBL CBX3 CCAR2 CCDC124 CCDC144A CCDC88B CCDC88C CCDC97 CCL5 CCNA2 CCPG1 CD151 CD163 CD177 CD180 CD22 CD274 CD300H CD37 CD5 CD7 CD74 CD79A CD93 CDC25B CDC34 CDC42EP2 CDIP1 CDKN1A CEACAM8 CEBPD CELF5 CENPF CENPT CHERP CHI3L1 CHMP5 CHPF2 CHST12 CIC CIITA CIRSR CISH CIT CIZ1 CKLF CLCN7 CLEC12A CLEC16A CLEC4E CLIP2 CLPTM1 CLSTN1 CLU CMIP CMTM2 CMTM5 CNBP CNN2 CNOT3 CNTNAP3 COBLL1 COL18A1 COL19A1 CORO1A CORO1B CORO7 COX6C COX7A2 CPSF1 CRAMP1 CRAT CREBBP CRISP3 CRTC2 CS CSF1R CSK CSNK1D CSTA CTC1 CTDSP1 CTDSP2 CTDSPL CTNNAL1 CTSD CTSS CTSW CTTN CTXN2 CUL9 CX3CR1 CXCL5 CXCL8 CYB5R3 CYBA CYBC1 CYP1B1 DCAF12 DCAF7 DCTN1 DDI2 DDX11 DDX3Y DEFA1 DEFA1B DEFA3 DEFA4 DEK DENND1C DENND3 DENND4B DGCR2 DGKD DGKQ DGKZ DHRS9 DIAPH1 DIP2A DLGAP4 DMTN DNAH1 DNAJA1 DNAJA4 DNAJB2 DNAJC6 DNHD1 DNM2 DNM3 DOK2 DOK3 DOT1L DPM2 DPP7 DPP9 DSC2 DSP DTL DTX2 DYNLRB1 DYRK3 DYSF E2F2 E2F4 ECE1 EDC4 EEIG1 EFHD2 EHD1 EHD3 EIF2AK1 EIF2AK2 EIF4G1 ELF4 EML3 ENG EP300 EP400 EPB41 EPB42 EPN1 EPS15L1 ERH ESPN EVI2A EVI2B EVL F13A1 F2RL1 FAM117A FAM193A FAM193B FAM53B FASN FAXDC2 FBRS FBRSL1 FBXO41 FBXO7 FBXW5 FCER1A FCGBP FCGR1A FCGR3B FCHO1 FCRL1 FCRL3 FCRL5 FECH FERMT3 FGD2 FGD3 FGL2 FHIP1B FKBP8 FLACC1 FLNA FLNB FLOT2 FLRT2 FLT3 FLT3LG FLYWCH1 FMN1 FMNL1 FMNL3 FOLR3 FOS FOSL2 FOXJ2 FOXK1 FOXO3 FOXO4 FRMD4A FURIN FXYD5 FZR1 G6PD GAA GABBR1 GABRG2 GAK GALNS GAPT GAS7 GATA1 GATA2 GATAD2A GATAD2B GBP1 GCAT GCN1 GFI1B GGA1 GIGYF1 GIT1 GLIPR1 GLYATL2 GMFG GMIP GMPR GNAI2 GNAZ GNB2 GNG10 GNLY GOLGA6L1 GOLGA6L22 GOLGA6L25 GP1BA GP1BB GP6 GP9 GPAA1 GPI GPR132 GPR146 GPR15 GPSM3 GPX1 GRAMD1A GREM1 GRIK2 GRIN2B GRINA GRK2 GRK6 GRN GSE1 GSN GSPT1 GSTO1 GTPBP1 GUCD1 GUCY1A1 GUK1 GYPB GYPC GZMH GZMM H1-0 H1-5 H2AC14 H2AC16 H2BC13 H2BC14 H2BC17 H2BC3 H2BC7 H3C10 H3C11 H3C12 H3C14 H3C2 H3C3 H3C8 H4C11 H4C12 H4C3 H6PD HAGH HBA1 HBM HBQ1 HCFC1 HDAC10 HDAC5 HDAC7 HECTD3 HECTD4 HEG1 HELZ2 HEMGN HERC2 HERC5 HIP1 HIP1R HIPK2 HIVEP3 HLA-B HLA-DPB1 HLA-DRB1 HLA-DRB5 HMGA1 HMGB2 HNRNPH2 HNRNPUL1 HP HPCAL1 HPS1 HRH2 HSD17B11 HTT HUWE1 IFI27 IFI44 IFI44L IFI6 IFIT1 IFIT1B IFIT2 IFIT3 IFIT5 IFNGR1 IGF2BP2 IGF2R IGFN1 IGSF8 IKBIP IKBKG IL11RA IL21R IL2RB IL4R IMPDH1 INF2 INPP5D INPPL1 INTS1 INTS3 IP6K1 IQCN IQSEC1 IRS2 ISG15 ITGA1 ITGA2B ITGAL ITGAM ITGAX ITGB3 ITGB5 ITPKB ITPR3 JADE2 JAK3 JAM3 JCHAIN JUNB KANK2 KAT2B KCNA3 KCNAB2 KCNJ15 KCNJ6 KCNMA1 KDM4B KDM5D KDM6B KHSRP KIAA0513 KIAA0930 KIF20A KIF21B KLC3 KLF1 KLF2 KLF8 KLHDC4 KLRB1 KMT2A KMT2B KMT2D KRCC1 KRT1 KSR1 LARGE1 LARP1 LCN2 LDLRAP1 LENG8 LFNG LILRA1 LIME1 LIMK1 LINGO3 LMF2 LMNA LOC400499 LRCH4 LRP1 LRP10 LRRC25 LRRC8A LRRK2 LRRN3 LSP1 LTBP1 LTF LUC7L3 LY6E LYL1 LYZ LZTR1 MADD MAF1 MAFB MAML1 MAN2C1 MANSC1 MAOA MAP1A MAP1S MAP2K2 MAP2K3 MAP2K7 MAP3K11 MAP3K14 MAP4 MAP7D1 MAPK8IP3 MARCHF2 MARCHF8 MARF1 MARK2 MAST3 MAU2 MAVS MAZ MBD6 MBOAT7 MCM10 MCOLN1 MECP2 MED12 MED15 MED16 MED25 MEF2D METTL9 MFAP3L MFSD12 MGAT2 MGAT4B MGAT4C MGLL MGRN1 MICAL1 MICAL2 MIDEAS MIDN MIF MINK1 MKI67 MKNK2 MKRN1 MLC1 MLLT6 MLXIP MMD MME MMP25 MMP8 MNDA MOB3A MOSPD2 MPIG6B MPP1 MRC2 MRTFA MS4A1 MSN MTARC1 MTHFR MTSS1 MUC12 MUC16 MUC17 MUC2 MUC3A MUC5AC MUC5B MXD4 MYBL2 MYH9 MYL4 MYL9 MYO15B MYO9B MYOM2 MYT1L NACA NACC1 NAMPT NAPA NAPRT NATD1 NBEAL2 NCLN NCOR2 NCR1 NDUFA1 NDUFA3 NEIL3 NFAM1 NFAT5 NFATC2 NFE2 NFIX NINJ2 NISCH NKAIN3 NKG7 NLRC5 NLRP1 NLRP6 NME4 NMUR1 NOL4L NOL6 NOTCH1 NOTCH2 NPC1 NPIPA1 NPIPB12 NPIPB5 NPRL3 NR1H2 NRG1 NRGN NRROS NSA2 NTRK3 NUAK2 NUCB1 NUMA1 NUP210 NUSAP1 OASL OBSCN ODAD4 OGDH OLFM4 ONECUT2 OR4K2 OSBP2 OSBPL5 PACS1 PADI2 PALM2AKAP2 PARP10 PAX5 PCBP1 PCBP2 PCDH9 PCED1B PCIF1 PCNX3 PCSK6 PCSK7 PCTP PDK2 PDLIM2 PDLIM7 PDPR PDZK1IP1 PF4 PF4V1 PFKFB3 PFKL PGAP6 PGGHG PHLDB1 PHOSPHO1 PHRF1 PI3 PI4KA PIEZO1 PIGQ PIK3C2B PIK3CD PILRB PIM1 PIP5K1C PITPNM1 PITPNM2 PKD1 PKM PKN1 PLA2G7 PLAGL2 PLBD1 PLCB2 PLEC PLEKHG1 PLEKHM1 PLEKHM2 PLIN4 PLXNB2 PML PNPLA6 POLL POLR2A POM121 POM121C POTEB3 POU2F2 PPARD PPDPF PPIG PPIL2 PPM1L PPP1R12C PPP1R18 PPP1R9B PPP2R3C PPP6R1 PRAM1 PRDX2 PRDX5 PRDX6 PRF1 PRKACA PRKCSH PRKD2 PRMT2IP PRPF8 PRR12 PRR5 PRRC2A PRRC2B PRRG4 PSAP PSENEN PSIP1 PSMF1 PTCHD4 PTGS1 PTK2B PTPA PTPN18 PTPN6 PTPN7 PTPRCAP PTPRM PTTG1 PXN PYGB QPCT R3HDM4 RAB11B RAB1B RAB27B RAB2B RAB3IL1 RAB43 RAB5B RAB6A RAC2 RAD23A RALGDS RANBP10 RANBP6 RAP1GAP RAP1GAP2 RAPGEF1 RARA RASA4B RASAL3 RASGRP4 RAVER1 RBFOX1 RBM14 RBM38 RBP7 RELA RELL1 RELT RERE RESF1 REXO1 RGPD1 RGS14 RGS2 RHBDF2 RHOF RHOG RHOV RILP RIN3 RIPOR1 RNASE2 RNASE6 RNASEK RNF10 RNF123 RNF182 RNF187 RNF213 RNF24 RNF44 RNH1 RNPEPL1 ROGDI RPL17 RPL18A RPL21 RPL23 RPL26 RPL28 RPL31 RPL34 RPL35A RPL36AL RPL37A RPL39 RPL3L RPL7 RPL9 RPLP2 RPS12 RPS13 RPS14 RPS15A RPS18 RPS19 RPS21 RPS27 RPS27A RPS28 RPS29 RPS3A RPS4Y1 RPTOR RREB1 RRM2 RRM2B RSAD2 RSL24D1 RUBCN RUNDC3A RUNX3 RXRA S100A12 S100A4 S100A8 S100A9 S100P SAMD4B SAMD9 SAMD9L SBF1 SBK1 SBNO2 SCAF1 SCAMP2 SCAP SCN1A SCN2A SCN3A SCYL1 SEC14L1 SEC16A SEC31B SEC61G SELENBP1 SELENOK SELENON SELP SEMA4B SEMA4D SEPTIN9 SERPINA1 SERPING1 SETD1A SETD1B SF1 SF3A1 SF3A2 SGSH SGSM2 SGTA SH2D1B SH2D3C SH3BGRL2 SH3BGRL3 SH3BP1 SH3BP2 SH3GL1 SH3GLB2 SH3TC1 SHARPIN SHKBP1 SHOC1 SIAH2 SIDT2 SIGIRR SIGLEC1 SIGLEC9 SIK3 SIN3B SIPA1 SIPA1L3 SKAP2 SKI SLAMF7 SLC11A1 SLC12A1 SLC12A7 SLC19A1 SLC22A23 SLC25A37 SLC25A39 SLC2A6 SLC38A10 SLC38A11 SLC38A5 SLC43A2 SLC44A2 SLC48A1 SLC4A1 SLC4A2 SLC66A2 SLC6A8 SLC7A5 SLC9A1 SLFN14 SLPI SMARCA4 SMCHD1 SMIM24 SMOX SNCA SNRNP70 SNRPD2 SNX29 SOX6 SP2 SPARC SPI1 SPN SPOCK2 SPON2 SPTA1 SPTB SRCAP SREBF1 SREBF2 SRGN SRP9 SRRM2 SSBP3 SSH1 ST3GAL1 ST6GALNAC4 STAB1 STEAP4 STIL STK10 STK11 STK40 STON2 STRN4 STXBP2 SULT1A4 SUN2 SUSD6 SYF2 SYMPK SYTL1 SYVN1 SZRD1 SZT2 TADA3 TAF11L10 TAF7 TAGLN TAL1 TANGO2 TAPBP TBC1D10B TBC1D22B TBC1D25 TBC1D9B TCF3 TCF7 TCIRG1 TCL1A TCOF1 TDP2 TDRD12 TENT5C TESC TET3 TFEB TFEC TGFB1 TGM2 THBS1 TLE3 TLE5 TLN1 TLR5 TMC6 TMC8 TMCC2 TMEM123 TMEM259 TMEM63A TMEM63B TMEM94 TMPRSS9 TMSB4X TMTC1 TNFAIP2 TNFAIP6 TNFRSF1A TNFSF10 TNIP1 TNK2 TNRC18 TNS1 TOLLIP TOM1L2 TOMM7 TOP2A TOPORS TP53I11 TPCN1 TPP1 TPX2 TRABD TRAF1 TRAF7 TRAK1 TRAK2 TREML1 TRIM10 TRIM14 TRIM28 TRIM58 TRIM62 TRIM8 TRPM2 TRRAP TSC2 TSC22D1 TSC22D3 TSC22D4 TSPAN14 TSPAN18 TSPAN32 TSPAN33 TSPAN9 TSPOAP1 TTC38 TTLL3 TTYH3 TUBB1 TUBB2A TUBB4B TUBGCP6 TXN UBA1 UBALD1 UBALD2 UBAP2 UBE2O UBL7 UBR4 UBXN6 UCP2 ULK1 UNC13D UNKL UPF1 UQCRB USP22 USP36 USP9Y UTY VAC14 VAMP2 VASH1 VCL VNN1 VNN2 VPS37B VPS51 VSIR VWCE VWF WAS WASF2 WBP2 WDFY4 WDR45 WDR81 WDTC1 WLS WNK1 XAF1 XKR4 XPO7 XRCC3 XYLT1 YBX3 YPEL3 ZAN ZAP70 ZBTB7A ZBTB7B ZC3H3 ZC3H4 ZER1 ZFTRAF1 ZMIZ1 ZMIZ2 ZNF142 ZNF208 ZNF230 ZNF267 ZNF335 ZNF385A ZNF395 ZNF467 ZNF592 ZNF687 ZNF710 ZPLD1 ZSWIM8 ZYX
Column: Table1.XLSX-Table_T1A-Supplemental_Table_T1A_mRNA_diffrentially_expressed_between_top_and_bottom_tertiles_of_LDL_cholesterol

Genes (1204): ABCA13 ABCA2 ABCA7 ABCC1 ABCC10 ABCC3 ABCG1 ABHD17A ABI3 ABLIM3 ABR ABTB1 ACKR1 ACO2 ACSM2A ACSM2B ACTB ACTN1 ACTN2 ACTN4 ADAM8 ADAMTSL4 ADARB1 ADCY7 ADD1 ADGRE5 ADGRG1 ADGRG3 ADGRG5 ADIPOR1 AFF3 AGO2 AHSP AIF1 AIM2 AKAP12 AKAP6 AKNA AKT2 ALAS2 ALDH1A1 ALDOA ALPL ANK1 ANK2 ANKRD11 ANKRD17 ANKRD33B ANKRD52 ANXA1 ANXA3 AP1B1 AP1S2 AP2A1 AP3B2 AP5B1 AP5Z1 APBA2 APOBEC3C APOBR ARAF ARAP1 ARAP3 ARF1 ARF3 ARFGAP1 ARHGAP1 ARHGAP17 ARHGAP27 ARHGAP4 ARHGAP45 ARHGDIA ARHGEF1 ARHGEF12 ARHGEF18 ARHGEF37 ARID1A ARID5B ARRDC3 ARSA ASCC2 ASDURF ASPM ASXL1 ATF7 ATG16L2 ATG2A ATG9A ATOSB ATP10A ATP13A1 ATP13A2 ATP2A3 ATP2B4 ATP5F1D ATP5ME ATP5MJ ATP5MK ATP5PB ATP6V0B ATP6V0C ATXN2L AXIN1 B2M B4GALT3 BACH2 BAG6 BAZ1A BAZ2A BCL2A1 BCL2L1 BCL9L BCOR BCORL1 BCR BEND2 BET1L BLVRB BOLA2 BPGM BRD4 BSG BTBD2 BTG2 C1orf198 CA1 CABIN1 CACNA1A CACNG2 CAD CALHM2 CALM2 CAMP CAMTA2 CAPN1 CAPN15 CAPN5 CAPZA2 CARD11 CARD16 CARM1 CARMIL2 CASP4 CASP5 CAVIN2 CBL CBX3 CCAR2 CCDC124 CCDC144A CCDC88B CCDC88C CCDC97 CCL5 CCNA2 CCPG1 CD151 CD163 CD177 CD180 CD22 CD274 CD300H CD37 CD5 CD7 CD74 CD79A CD93 CDC25B CDC34 CDC42EP2 CDIP1 CDKN1A CEACAM8 CEBPD CELF5 CENPF CENPT CHERP CHI3L1 CHMP5 CHPF2 CHST12 CIC CIITA CIRSR CISH CIT CIZ1 CKLF CLCN7 CLEC12A CLEC16A CLEC4E CLIP2 CLPTM1 CLSTN1 CLU CMIP CMTM2 CMTM5 CNBP CNN2 CNOT3 CNTNAP3 COBLL1 COL18A1 COL19A1 CORO1A CORO1B CORO7 COX6C COX7A2 CPSF1 CRAMP1 CRAT CREBBP CRISP3 CRTC2 CS CSF1R CSK CSNK1D CSTA CTC1 CTDSP1 CTDSP2 CTDSPL CTNNAL1 CTSD CTSS CTSW CTTN CTXN2 CUL9 CX3CR1 CXCL5 CXCL8 CYB5R3 CYBA CYBC1 CYP1B1 DCAF12 DCAF7 DCTN1 DDI2 DDX11 DDX3Y DEFA1 DEFA1B DEFA3 DEFA4 DEK DENND1C DENND3 DENND4B DGCR2 DGKD DGKQ DGKZ DHRS9 DIAPH1 DIP2A DLGAP4 DMTN DNAH1 DNAJA1 DNAJA4 DNAJB2 DNAJC6 DNHD1 DNM2 DNM3 DOK2 DOK3 DOT1L DPM2 DPP7 DPP9 DSC2 DSP DTL DTX2 DYNLRB1 DYRK3 DYSF E2F2 E2F4 ECE1 EDC4 EEIG1 EFHD2 EHD1 EHD3 EIF2AK1 EIF2AK2 EIF4G1 ELF4 EML3 ENG EP300 EP400 EPB41 EPB42 EPN1 EPS15L1 ERH ESPN EVI2A EVI2B EVL F13A1 F2RL1 FAM117A FAM193A FAM193B FAM53B FASN FAXDC2 FBRS FBRSL1 FBXO41 FBXO7 FBXW5 FCER1A FCGBP FCGR1A FCGR3B FCHO1 FCRL1 FCRL3 FCRL5 FECH FERMT3 FGD2 FGD3 FGL2 FHIP1B FKBP8 FLACC1 FLNA FLNB FLOT2 FLRT2 FLT3 FLT3LG FLYWCH1 FMN1 FMNL1 FMNL3 FOLR3 FOS FOSL2 FOXJ2 FOXK1 FOXO3 FOXO4 FRMD4A FURIN FXYD5 FZR1 G6PD GAA GABBR1 GABRG2 GAK GALNS GAPT GAS7 GATA1 GATA2 GATAD2A GATAD2B GBP1 GCAT GCN1 GFI1B GGA1 GIGYF1 GIT1 GLIPR1 GLYATL2 GMFG GMIP GMPR GNAI2 GNAZ GNB2 GNG10 GNLY GOLGA6L1 GOLGA6L22 GOLGA6L25 GP1BA GP1BB GP6 GP9 GPAA1 GPI GPR132 GPR146 GPR15 GPSM3 GPX1 GRAMD1A GREM1 GRIK2 GRIN2B GRINA GRK2 GRK6 GRN GSE1 GSN GSPT1 GSTO1 GTPBP1 GUCD1 GUCY1A1 GUK1 GYPB GYPC GZMH GZMM H1-0 H1-5 H2AC14 H2AC16 H2BC13 H2BC14 H2BC17 H2BC3 H2BC7 H3C10 H3C11 H3C12 H3C14 H3C2 H3C3 H3C8 H4C11 H4C12 H4C3 H6PD HAGH HBA1 HBM HBQ1 HCFC1 HDAC10 HDAC5 HDAC7 HECTD3 HECTD4 HEG1 HELZ2 HEMGN HERC2 HERC5 HIP1 HIP1R HIPK2 HIVEP3 HMGA1 HMGB2 HNRNPH2 HNRNPUL1 HP HPCAL1 HPS1 HRH2 HSD17B11 HTT HUWE1 IFI27 IFI44 IFI44L IFI6 IFIT1 IFIT1B IFIT2 IFIT3 IFIT5 IFNGR1 IGF2BP2 IGF2R IGFN1 IGSF8 IKBIP IKBKG IL11RA IL21R IL2RB IL4R IMPDH1 INF2 INPP5D INPPL1 INTS1 INTS3 IP6K1 IQCN IQSEC1 IRS2 ISG15 ITGA1 ITGA2B ITGAL ITGAM ITGAX ITGB3 ITGB5 ITPKB ITPR3 JADE2 JAK3 JAM3 JCHAIN JUNB KANK2 KAT2B KCNA3 KCNAB2 KCNJ15 KCNJ6 KCNMA1 KDM4B KDM5D KDM6B KHSRP KIAA0513 KIAA0930 KIF20A KIF21B KLC3 KLF1 KLF2 KLF8 KLHDC4 KLRB1 KMT2A KMT2B KMT2D KRCC1 KRT1 KSR1 LARGE1 LARP1 LCN2 LDLRAP1 LENG8 LFNG LILRA1 LIME1 LIMK1 LINGO3 LMF2 LMNA LRCH4 LRP1 LRP10 LRRC25 LRRC8A LRRK2 LRRN3 LSP1 LTBP1 LTF LUC7L3 LY6E LYL1 LYZ LZTR1 MADD MAF1 MAFB MAML1 MAN2C1 MANSC1 MAOA MAP1A MAP1S MAP2K2 MAP2K3 MAP2K7 MAP3K11 MAP3K14 MAP4 MAP7D1 MAPK8IP3 MARCHF2 MARCHF8 MARF1 MARK2 MAST3 MAU2 MAVS MAZ MBD6 MBOAT7 MCM10 MCOLN1 MECP2 MED12 MED15 MED16 MED25 MEF2D METTL9 MFAP3L MFSD12 MGAT2 MGAT4B MGAT4C MGLL MGRN1 MICAL1 MICAL2 MIDEAS MIDN MIF MINK1 MKI67 MKNK2 MKRN1 MLC1 MLLT6 MLXIP MMD MME MMP25 MMP8 MNDA MOB3A MOSPD2 MPIG6B MPP1 MRC2 MRTFA MS4A1 MSN MTARC1 MTHFR MTSS1 MUC12 MUC16 MUC17 MUC2 MUC3A MUC5AC MUC5B MXD4 MYBL2 MYH9 MYL4 MYL9 MYO15B MYO9B MYOM2 MYT1L NACA NACC1 NAMPT NAPA NAPRT NATD1 NBEAL2 NCLN NCOR2 NCR1 NDUFA1 NDUFA3 NEIL3 NFAM1 NFAT5 NFATC2 NFE2 NFIX NINJ2 NISCH NKAIN3 NKG7 NLRC5 NLRP1 NLRP6 NME4 NMUR1 NOL4L NOL6 NOTCH1 NOTCH2 NPC1 NPIPA1 NPIPB12 NPIPB3 NPIPB5 NPRL3 NR1H2 NRG1 NRGN NRROS NSA2 NTRK3 NUAK2 NUCB1 NUMA1 NUP210 NUSAP1 OASL OBSCN ODAD4 OGDH OLFM4 ONECUT2 OR4K2 OSBP2 OSBPL5 PACS1 PADI2 PALM2AKAP2 PARP10 PAX5 PCBP1 PCBP2 PCDH9 PCED1B PCIF1 PCNX3 PCSK6 PCSK7 PCTP PDK2 PDLIM2 PDLIM7 PDPR PDZK1IP1 PF4 PF4V1 PFKFB3 PFKL PGAP6 PGGHG PHLDB1 PHOSPHO1 PHRF1 PI3 PI4KA PIEZO1 PIGQ PIK3C2B PIK3CD PILRB PIM1 PIP5K1C PITPNM1 PITPNM2 PKD1 PKM PKN1 PLA2G7 PLAGL2 PLBD1 PLCB2 PLEC PLEKHG1 PLEKHM1 PLEKHM2 PLIN4 PLXNB2 PML PNPLA6 POLL POLR2A POM121 POM121C POTEB3 POU2F2 PPARD PPDPF PPIG PPIL2 PPM1L PPP1R12C PPP1R18 PPP1R9B PPP2R3C PPP6R1 PRAM1 PRDX2 PRDX5 PRDX6 PRF1 PRKACA PRKCSH PRKD2 PRMT2IP PRPF8 PRR12 PRR5 PRRC2A PRRC2B PRRG4 PSAP PSENEN PSIP1 PSMF1 PTCHD4 PTGS1 PTK2B PTPA PTPN18 PTPN6 PTPN7 PTPRCAP PTPRM PTTG1 PXN PYGB QPCT R3HDM4 RAB11B RAB1B RAB27B RAB2B RAB3IL1 RAB43 RAB5B RAB6A RAC2 RAD23A RALGDS RANBP10 RANBP6 RAP1GAP RAP1GAP2 RAPGEF1 RARA RASA4B RASAL3 RASGRP4 RAVER1 RBFOX1 RBM14 RBM38 RBP7 RELA RELL1 RELT RERE RESF1 REXO1 RGPD1 RGS14 RGS2 RHBDF2 RHOF RHOG RHOV RILP RIN3 RIPOR1 RNASE2 RNASE6 RNASEK RNF10 RNF123 RNF182 RNF187 RNF213 RNF24 RNF44 RNH1 RNPEPL1 ROGDI RPL17 RPL18A RPL21 RPL23 RPL26 RPL28 RPL31 RPL34 RPL35A RPL36AL RPL37A RPL39 RPL3L RPL7 RPL9 RPLP2 RPS12 RPS13 RPS14 RPS15A RPS18 RPS19 RPS21 RPS27 RPS27A RPS28 RPS29 RPS3A RPS4Y1 RPTOR RREB1 RRM2 RRM2B RSAD2 RSL24D1 RUBCN RUNDC3A RUNX3 RXRA S100A12 S100A4 S100A8 S100A9 S100P SAMD4B SAMD9 SAMD9L SBF1 SBK1 SBNO2 SCAF1 SCAMP2 SCAP SCN1A SCN2A SCN3A SCYL1 SEC14L1 SEC16A SEC31B SEC61G SELENBP1 SELENOK SELENON SELP SEMA4B SEMA4D SEPTIN9 SERPINA1 SERPING1 SETD1A SETD1B SF1 SF3A1 SF3A2 SGSH SGSM2 SGTA SH2D1B SH2D3C SH3BGRL2 SH3BGRL3 SH3BP1 SH3BP2 SH3GL1 SH3GLB2 SH3TC1 SHARPIN SHKBP1 SHOC1 SIAH2 SIDT2 SIGIRR SIGLEC1 SIGLEC9 SIK3 SIN3B SIPA1 SIPA1L3 SKAP2 SKI SLAMF7 SLC11A1 SLC12A1 SLC12A7 SLC19A1 SLC22A23 SLC25A37 SLC25A39 SLC2A6 SLC38A10 SLC38A11 SLC38A5 SLC43A2 SLC44A2 SLC48A1 SLC4A1 SLC4A2 SLC66A2 SLC6A8 SLC7A5 SLC9A1 SLFN14 SLPI SMARCA4 SMCHD1 SMIM24 SMOX SNCA SNRNP70 SNRPD2 SNX29 SOX6 SP2 SPARC SPI1 SPN SPOCK2 SPON2 SPTA1 SPTB SRCAP SREBF1 SREBF2 SRGN SRP9 SRRM2 SSBP3 SSH1 ST3GAL1 ST6GALNAC4 STAB1 STEAP4 STIL STK10 STK11 STK40 STON2 STRN4 STXBP2 SULT1A4 SUN2 SUSD6 SYF2 SYMPK SYTL1 SYVN1 SZRD1 SZT2 TADA3 TAF11L10 TAF7 TAGLN TAL1 TANGO2 TAPBP TBC1D10B TBC1D22B TBC1D25 TBC1D9B TCF3 TCF7 TCIRG1 TCL1A TCOF1 TDP2 TDRD12 TENT5C TESC TET3 TFEB TFEC TGFB1 TGM2 THBS1 TLE3 TLE5 TLN1 TLR5 TMC6 TMC8 TMCC2 TMEM123 TMEM259 TMEM63A TMEM63B TMEM94 TMPRSS9 TMSB4X TMTC1 TNFAIP2 TNFAIP6 TNFRSF1A TNFSF10 TNIP1 TNK2 TNRC18 TNS1 TOLLIP TOM1L2 TOMM7 TOP2A TOPORS TP53I11 TPCN1 TPP1 TPX2 TRABD TRAF1 TRAF7 TRAK1 TRAK2 TREML1 TRIM10 TRIM14 TRIM28 TRIM58 TRIM62 TRIM8 TRPM2 TRRAP TSC2 TSC22D1 TSC22D3 TSC22D4 TSPAN14 TSPAN18 TSPAN32 TSPAN33 TSPAN9 TSPOAP1 TTC38 TTLL3 TTYH3 TUBB1 TUBB2A TUBB4B TUBGCP6 TXN UBA1 UBALD1 UBALD2 UBAP2 UBE2O UBL7 UBR4 UBXN6 UCP2 ULK1 UNC13D UNKL UPF1 UQCRB USP22 USP36 USP9Y UTY VAC14 VAMP2 VASH1 VCL VNN1 VNN2 VPS37B VPS51 VSIR VWCE VWF WAS WASF2 WBP2 WDFY4 WDR45 WDR81 WDTC1 WLS WNK1 XAF1 XKR4 XPO7 XRCC3 XYLT1 YBX3 YPEL3 ZAN ZAP70 ZBTB7A ZBTB7B ZC3H3 ZC3H4 ZER1 ZFTRAF1 ZMIZ1 ZMIZ2 ZNF117 ZNF142 ZNF208 ZNF230 ZNF267 ZNF335 ZNF385A ZNF395 ZNF467 ZNF592 ZNF687 ZNF710 ZPLD1 ZSWIM8 ZYX
Column: Table1.XLSX-Table_T1A-Unnamed_1

Genes (20): ACKR1 ADAMTSL4 AP3B2 BAG6 CD151 CTSW GALNS GCAT GCN1 HP IQCN LYZ MAN2C1 PADI2 PRDX5 S100P SIDT2 SLC12A7 TAGLN TTC38
Column: Table1.XLSX-Table_T1B-Unnamed_6; Table1.XLSX-Table_T1B-Unnamed_7

Genes (19): EFEMP2 EHBP1L1 FOSL1 FSD2 IFI16 IMP3 IQCN MICALL1 PADI2 PAFAH1B2 PCSK7 PPARA PTPN9 RNF166 S100P SLC12A7 SLC22A11 TRIOBP TSPAN4
Column: Table1.XLSX-Table_T1B-Unnamed_16

Paper: PMC10879560
